Paper: PMC12218837
Source: Rummagene, which extracts columns of genes from supplementary tables. Genes are given as human symbols even where the study used another organism, and not in the table's order.

Column: 12964_2025_2329_MOESM6_ESM.xlsx-degs_DSS-disease-specific_survival
Genes (5): ACTA2, KCNH3, LAMA5, MUC16, NOTCH3

Column: 12964_2025_2329_MOESM6_ESM.xlsx-cor_OS-overall_survival
Genes (14): ALDH1L2, BCAT1, CNRIP1, GNG2, GULP1, MAP3K10, PLCB3, PPM1E, PTPN6, RXRA, SFMBT2, SLC1A7, TENM4, TIPE3

Column: 12964_2025_2329_MOESM6_ESM.xlsx-cor_DSS-disease-specific_survival
Genes (7): CNRIP1, DHFR, GULP1, MUC16, PPM1E, TENM4, TIPE3

Column: 12964_2025_2329_MOESM6_ESM.xlsx-cor_DFI-disease-free_interval
Genes (8): FBXO32, GLTPD2, GULP1, IGSF9B, MUC16, POLA1, PPM1E, TMEM106C

Column: 12964_2025_2329_MOESM6_ESM.xlsx-cor_PFI-progression-free_interval
Genes (17): ATPAF1, CCNG1, DHFR, FANCG, GULP1, MUC16, MUC4, PLEKHG1, PPM1E, PSCA, PTGDS, SLC1A7, TCFL5, TENM4, TIPE3, TMEM106C, TOMM34

Column: 12964_2025_2329_MOESM7_ESM.xlsx-Sheet1-Unnamed_1; 12964_2025_2329_MOESM7_ESM.xlsx-Sheet1-Unnamed_15
Genes (5): GULP1, HUNK, MUC16, PPM1E, TIPE3

Column: 12964_2025_2329_MOESM11_ESM.xlsx-Sheet_1-Symbol
Genes (1239): A2ML1, AAK1, ABAT, ABCA1, ABCA10, ABCG1, ABCG2, ABLIM1, ACHE, ACOT1, ACOXL, ACP7, ACRBP, ACTA2, ACTR3C, ACVR2B, ACVRL1, ACY3, ADAM21, ADAM22, ADAMTS12, ADAP1, ADGRF4, ADM2, ADORA2A, ADRA2C, AFF1, AGR2, AGRN, AHNAK2, AIFM3, AK9, AKAP13, AKAP17A, AKAP9, AKR1C1, AKR1C2, AKR1C3, ALDH1A3, ALDH1L2, ALDH3A1, ALG14, ALOX15B, ALPG, ALPP, AMOT, AMZ1, ANG, ANK3, ANKDD1A, ANKRD17, ANKRD20A1, ANKRD29, ANKRD33B, ANKRD34A, ANKRD34B, ANKRD63, ANO1, ANO9, ANTXR2, AOC2, AP3B2, APBB2, APC2, APOBEC3D, APOBEC3G, APOL1, APOL3, APOL6, AQP11, AQP5, ARAP2, ARC, ARHGAP11A-SCG5, ARHGAP25, ARHGAP32, ARHGAP4, ARHGAP42, ARHGAP44, ARHGAP6, ARHGEF4, ARID2, ARID3B, ARID5B, ARL10, ARL14, ARL14EPL, ARMCX5-GPRASP2, ARPC4-TTLL3, ASDURF, ASIC3, ASNS, ATAD3C, ATF7-NPFF, ATG16L2, ATOH8, ATP10A, ATP11A, ATP6V0A4, ATRNL1, ATRX, AVPI1, B3GALT4, B3GNT3, B3GNT4, BATF2, BATF3, BBS12, BCAT1, BCL2, BCL2L2-PABPN1, BDP1, BEST4, BHLHA15, BICDL1, BIRC3, BLACAT1, BLTP1, BMF, BMP6, BMPR1B, BOD1L1, BPTF, BRICD5, BST2, BTC, BTG2, BTN3A1, C11orf52, C11orf96, C15orf62, C16orf86, C19orf73, C1QL1, C1QTNF6, C1orf116, C1orf210, C2, C21orf91, C22orf23, C2CD4D, C2orf76, C3AR1, C5orf63, C6orf132, CA2, CABLES1, CACNG8, CADM4, CALCRL, CALHM3, CAMK1, CAMK2N2, CAPN8, CAPS, CARD14, CARD16, CARMIL3, CASP1, CASP14, CATSPER1, CBLB, CBLC, CCDC121, CCDC136, CCDC152, CCDC17, CCDC188, CCDC194, CCDC40, CCDC81, CCDC87, CCL2, CCL20, CCL5, CCNB3, CCNE2, CCNG2, CD180, CD22, CD24, CD34, CD55, CD82, CD83, CD99, CDC26, CDC42BPA, CDC50B, CDH15, CDH3, CDHR3, CDK14, CDKL5, CDKN1A, CDKN1C, CDRT4, CDS1, CEACAM1, CELF6, CEMIP2, CENPM, CENPT, CEP126, CEP192, CFAP251, CFAP43, CFAP45, CFAP54, CFAP91, CFB, CFI, CFP, CGN, CGREF1, CH25H, CHAC1, CHCHD10, CHD9, CHRFAM7A, CHRNA7, CHST13, CHURC1-FNTB, CIMAP1B, CITED1, CLIC3, CLIC5, CLMB, CLXN, CMPK2, CMTM4, CNNM1, CNNM2, CNPY4, CNTRL, COBL, COBLL1, COL12A1, COL17A1, COL1A1, CORO2B, CORO6, COXFA4L3, CPEB3, CPEB4, CPLANE1, CRABP2, CRACD, CRACR2A, CREBBP, CRIP2, CRPPA, CRYBA4, CRYBB3, CRYBG2, CRYL1, CSAG3, CSF2, CSRP2, CST6, CTAGE15, CTAGE4, CTH, CTHRC1, CTSE, CTSK, CTSS, CTTNBP2, CUBN, CUZD1, CXCL10, CXCL11, CXCL12, CXCL2, CXCL5, CXCR4, CXorf49B, CYP11A1, CYP2D7, CYP2E1, CYP2J2, CYSRT1, DACT2, DAPK1, DAPP1, DCST2, DDI2, DDX60, DDX60L, DEFB1, DENND2A, DEPP1, DEPTOR, DET1, DGKG, DHCR24, DHRS2, DHRSX, DHX58, DICER1, DIO2, DLX1, DLX2, DMKN, DNAAF11, DNAAF3, DNAH2, DNAH3, DOP1A, DPF1, DRD4, DSC2, DST, DTL, DTX3L, DUSP9, EBF3, EBI3, EBLN2, ECM1, ECSCR, EDIL3, EEA1, EFCAB6, EGFL7, EGR2, EIF2AK2, EIF4EBP1, ELMO3, ELOVL4, ELOVL7, EMILIN1, ENHO, ENOX1, ENPP4, ENPP5, EP300, EPCAM, EPN3, EPOR, EPPK1, EPS8L1, EPS8L3, EPSTI1, ERBB3, EREG, ERN1, ERP27, ERVMER34-1, ESPN, ESRP2, ETV7, EXPH5, EYA1, F11R, F3, FA2H, FAAH, FAAH2, FAM124A, FAM171A2, FAM171B, FAM222A, FAM227B, FAM229B, FAM24B, FAM47E, FAM78A, FAM81A, FAM86B2, FAM9B, FANCB, FAR2, FAT1, FAT4, FAXDC2, FBN2, FBXO2, FBXO6, FBXW10B, FCGBP, FCMR, FCRLB, FGD3, FGD6, FGF11, FHAD1, FHDC1, FHL2, FIBCD1, FIG4, FLRT3, FLT4, FMN1, FN1, FNDC1, FNDC11, FOSL1, FOXA2, FOXE1, FOXF1, FOXO4, FPR1, FRAS1, FRRS1, FRY, FUCA1, FUOM, FUT1, FXYD3, FYB1, FYCO1, GAL3ST4, GALNT16, GALNT3, GAN, GARIN5A, GARNL3, GAS7, GATA3, GBP1, GBP3, GBP4, GBP5, GCLC, GCNA, GCNT4, GCOM1, GDA, GDF1, GDF15, GDF9, GDPD3, GDPGP1, GET1-SH3BGR, GFRA1, GGN, GGT5, GHR, GINS2, GJA5, GJB4, GLTPD2, GMPR, GNG2, GNG7, GOLGA7B, GOLGA8H, GOLGA8O, GOLGA8R, GOLGA8T, GOLT1A, GPER1, GPLD1, GPNMB, GPR135, GPR137C, GPR3, GPR37, GPR63, GPR75, GPRC5C, GPRIN2, GPSM3, GRAPL, GRB14, GREB1L, GRHL1, GRIP2, GRPR, GSC, GSDMC, GSTM4, GSTO2, GSTT2, GSTZ1, GUF1, H1-0, H1-2, H2AC11, H2AC13, H2AC20, H2BC11, H2BC26, H2BC7, H4C11, H4C15, HAPLN3, HAS2, HCAR1, HDAC9, HECTD4, HELZ2, HERC1, HERC5, HERC6, HES4, HES7, HFE, HID1, HIVEP1, HIVEP2, HLA-B, HLA-DPA1, HLA-DRA, HLA-E, HLA-F, HMGCL, HNF1B, HNF4G, HOXC5, HOXD13, HR, HS6ST3, HSD17B6, HSD3B1, HSF4, HSH2D, HSPG2, HTD2, HTR1B, HTR3A, HUNK, ID3, IER5L, IFI16, IFI27, IFI27L1, IFI30, IFI35, IFI44, IFI44L, IFI6, IFIH1, IFIT1, IFIT2, IFIT3, IFIT5, IFITM1, IFITM2, IFITM3, IFNAR2-IL10RB, IGFBP6, IGSF10, IGSF9B, IKZF2, IKZF3, IL12RB1, IL18R1, IL1A, IL1R2, IL1RN, IL20RA, IL23A, IL23R, IL24, IL2RG, IL32, IL33R, IL4I1, IL6, IL7R, IMPACT, INAFM1, INAVA, INHA, INHBB, INSC, IQANK1, IQCH, IRF9, ISG15, ISG20, ISM2, ITGAM, ITGAX, ITPKA, JCAD, JMJD7-PLA2G4B, JPH1, JUNB, KAT6A, KAT6B, KAZALD1, KAZN, KBTBD3, KCNAB1, KCNB2, KCNH3, KCNQ1, KCNQ3, KCNRG, KCNS1, KDM7A, KIAA1217, KIAA1549L, KIAA1671, KIF4B, KIF5C, KITLG, KLC3, KLF15, KLF8, KLHDC7B, KLHDC9, KLHL11, KLHL13, KLHL24, KLHL31, KLHL5, KLK10, KLK6, KLK7, KMT2A, KMT2C, KMT2D, KRT13, KRT14, KRT16, KRT17, KRT18, KRT5, KRT6A, KRT6B, KRT6C, KRT81, KRT86, KRTCAP3, KYNU, LAMA3, LAMA5, LAMC2, LAP3, LCP1, LEF1, LEKR1, LGALS1, LGALS9, LHFPL2, LHPP, LIAT1, LIMA1, LIMCH1, LLGL2, LNP1, LNX1, LOC102723553, LOC102724200, LOC102724428, LOC102724560, LOC102724594, LOC128031837, LOC728743, LONRF2, LOXL3, LPAR2, LPAR5, LPP, LRG1, LRMDA, LRRC39, LRRC73, LRRC75B, LRTOMT, LSR, LURAP1L, LY6E, LY6K, LYPD1, LYPD3, LYPD5, LYPD6B, LYST, MACC1, MAF, MAGED4, MAGED4B, MAL2, MAMDC4, MAML2, MAMSTR, MAOA, MAOB, MAP1LC3B2, MAP3K1, MAP3K8, MB21D2, MDGA1, MDN1, MEGF9, MEST, MFAP5, MFSD2A, MIB1, MICAL3, MICOS10-NBL1, MLLT3, MMP11, MMP23B, MMP25, MPP7, MPZL2, MPZL3, MROH6, MSANTD3-TMEFF1, MSRA, MT1A, MT1E, MT1F, MT1G, MT1X, MT2A, MTARC1, MTCL2, MTUS1, MUC16, MUC20, MUC4, MUC5AC, MUC5B, MUCL3, MX1, MX2, MYL9, MYO15A, MYO18B, MYO5A, MYO9A, MYOM2, MYSM1, N4BP2, N4BP2L1, NAA38, NAP1L2, NAV2, NBEA, NCF2, NCOR1, NCOR2, NDP, NDUFA7, NECAB2, NEIL1, NEK10, NES, NFAT5, NFATC2, NFE2, NHSL2, NICOL1, NID2, NKAIN1, NKTR, NKX2-8, NME1-NME2, NMI, NNMT, NOTCH2NLB, NOTCH3, NPFF, NPFFR1, NPIPA2, NPIPA7, NPIPB13, NPIPB3, NPIPB4, NPIPB5, NPL, NRGN, NRN1, NSD3, NSUN7, NT5C3A, NT5M, NUAK2, NUPR1, NUTM2A, NUTM2B, NUTM2D, NUTM2E, NXPH3, OAS1, OAS2, OAS3, OASL, OCLN, ODC1, OLFML2A, OLR1, ONECUT2, OSBP2, OTULINL, OVOL1, P4HA3, PADI1, PALM3, PAOX, PARP10, PARP12, PARP14, PARP9, PBX4, PCDH15, PCDHGA12, PCDHGA5, PCDHGB7, PCDHGC5, PCNX2, PDCD1LG2, PDE3B, PDE4B, PDE4D, PDE7B, PDGFRL, PDPK1, PDS5A, PDX1, PDZK1IP1, PER3, PEX7, PGBD4, PGCKA1, PHACTR3, PHYHD1, PI16, PI3, PIGZ, PIK3AP1, PKD1L2, PKDCC, PLA2G4A, PLAAT4, PLAAT5, PLAUR, PLCB2, PLCG2, PLCH1, PLCXD1, PLCXD2, PLD1, PLD6, PLEKHA4, PLEKHA6, PLEKHA7, PLEKHG1, PLEKHG6, PLGLB2, PLGRKT, PLIN4, PLPP2, PLPP4, PLSCR1, PLXNC1, PMP22, PNPLA3, PNRC1, POLN, POLR3G, POTEE, PPARGC1B, PPIF, PPM1E, PPM1L, PPP2R2C, PPP2R3B, PRAME, PRAMEF8, PRELID3A, PRKAB1, PRKCD, PRKCH, PROC, PROM1, PRR15, PRR5, PRRC2C, PRRG2, PRSS16, PRSS3, PSAT1, PSCA, PSG1, PSMB10, PSMB8, PSMB9, PTAFR, PTGDS, PTGES, PTGS1, PTGS2, PTPN13, PTPRR, PXYLP1, RAB11FIP1, RAB11FIP4, RAB17, RAB43, RAD50, RAET1G, RAPGEFL1, RARRES1, RASA4, RASD1, RASEF, RASGRP3, RASIP1, RASSF9, RBM11, RBM43, RBM47, RBP1, RBP4, REC8, REEP1, REEP2, RFLNB, RGN, RGPD1, RGPD3, RGPD5, RHBDL3, RHEBL1, RHOU, RHOV, RIBC1, RICTOR, RIGI, RIMS3, RINL, RIPK3, RIPOR3, RMI2, RNASE4, RNF122, RNF125, RNF150, RNF213, RNF43, RNMT, ROBO1, ROM1, ROR2, ROS1, RSAD2, RSPH6A, RTL3, RTN1, RTN4RL1, RTN4RL2, RTP4, RYR1, S100A14, S100A3, S100P, S1PR1, SAA2-SAA4, SACK1E, SACK1F, SAMD12, SAMD9, SAMD9L, SAMHD1, SAP25, SAT1, SAXO1, SCAI, SCARA3, SCEL, SCGB2B2, SCN8A, SDC2, SEC14L5, SECTM1, SEH1L, SELPLG, SEMA3E, SEMA4A, SEMA4G, SEPTIN4, SERHL2, SFMBT2, SFN, SGK2, SH3BGR, SH3YL1, SHANK2, SHF, SHFL, SHISA5, SIK1, SIVA1, SLAIN2, SLC12A5, SLC15A3, SLC16A9, SLC17A9, SLC19A3, SLC1A7, SLC22A23, SLC22A3, SLC26A2, SLC27A5, SLC29A4, SLC44A1, SLC47A1, SLC4A8, SLC5A3, SLC6A9, SLC7A5, SLC7A8, SMG1, SMIM10L2A, SMIM11, SMIM22, SMIM39, SMOX, SNCG, SOD2, SOD3, SORBS1, SORL1, SOX18, SOX8, SP110, SP8, SPAG4, SPATA25, SPEN, SPINK4, SPINK5, SPINT1, SPINT2, SPOCK1, SPOCK2, SPTA1, SPTBN2, SQOR, SREBF1, SRGAP1, SRGAP3, SSTR1, ST14, STAT1, STAT2, STEAP1, STEAP1B, STEAP4, STIMATE-MUSTN1, STING1, STON2, STRA6, STYK1, SULT1A3, SULT2B1, SUSD4, SVEP1, SYCE2, SYDE2, SYPL2, SYT11, SYT15, SYTL2, TAGLN, TANC2, TAP1, TAPBPL, TAS1R1, TAS2R4, TAS2R5, TASOR2, TBC1D3C, TBC1D3E, TBC1D3G, TCAP, TCN1, TCP11L2, TEC, TENM4, TET3, TEX15, TFAP2C, TFPT, THAP11, THEMIS2, THRB, TIAM2, TIGD3, TIPE3, TJP3, TLE6, TLR3, TMC5, TMC7, TMEFF1, TMEM102, TMEM121, TMEM140, TMEM151A, TMEM156, TMEM163, TMEM184A, TMEM191B, TMEM191C, TMEM219, TMEM220, TMEM229B, TMEM240, TMEM253, TMEM35B, TMEM37, TMEM40, TMEM51, TMEM92, TMIE, TMOD2, TMPPE, TMSB15A, TMT1B, TMTC2, TNFAIP2, TNFAIP3, TNFRSF14, TNFRSF8, TNFRSF9, TNFSF10, TNFSF12, TNFSF13B, TNFSF14, TNIK, TNNC1, TNNT1, TNRC6C, TOR2A, TP53INP1, TPH1, TPPP, TPTEP2-CSNK1E, TRABD2B, TRANK1, TREX1, TRIM14, TRIM21, TRIM22, TRIM29, TRIM34, TRIM47, TRIM5, TRIM66, TRIM69, TRMT10A, TRMT10B, TRPV3, TRPV6, TSACC, TSC22D3, TSLP, TSPAN13, TSPAN18, TSPAN2, TSPAN33, TTC22, TTC39C, TTN, TUBA8, TUBB3, TUBB4A, TYMP, UBA7, UBE2L6, UBN2, UBR4, UBXN8, UNC5CL, UNC93B1, UPK3B, USF3, USP18, USP46, UTP20, VAMP5, VASN, VCAM1, VILL, VPS33B, VWDE, VWF, WARS1, WDFY3, WDR17, WFDC2, WNK2, WNT10A, WNT10B, XAF1, XK, YPEL4, ZBP1, ZBTB16, ZBTB37, ZC3H12A, ZC3H6, ZC3HAV1L, ZCWPW2, ZFP14, ZFP2, ZFP3, ZIC5, ZKSCAN8, ZMYND15, ZNF114, ZNF20, ZNF221, ZNF233, ZNF239, ZNF33A, ZNF365, ZNF460, ZNF467, ZNF469, ZNF470-DT, ZNF519, ZNF540, ZNF573, ZNF587, ZNF608, ZNF611, ZNF66, ZNF717, ZNF774, ZNF8, ZNF805, ZNF808, ZNF814, ZNF837, ZNF852, ZNF860, ZNF891, ZNF93, ZYG11A

Column: 12964_2025_2329_MOESM13_ESM.xlsx-Sheet_1-Symbols
Genes (82): ALDH1L2, ALPP, ANXA6, AP1S2, ATPAF1, BAP1, BCAT1, C19orf73, CCNG1, CD180, CD24, CNNM4, CNRIP1, CYB5R3, DHFR, DIO2, DYNC2I2, EEFSEC, EFCAB6, EGFL7, FANCG, FBXO32, FKBP1A, GFPT1, GLTPD2, GNG2, GSTO2, GULP1, H2BC11, IER5, IGSF9B, INHBB, JCAD, LARP4, LARP4B, LIG4, LIMK1, LOC102724560, LPCAT1, MAP3K10, METRNL, MICU1, MTRFR, MUC16, MUC4, P3H1, PATJ, PDXDC1, PIGQ, PKN3, PLCB2, PLCB3, PLEKHG1, PNPLA3, POLA1, PPM1E, PSCA, PTGDS, PTGR2, PTPN6, RAB11FIP3, RNASEH2C, RXRA, SFMBT2, SIRPA, SLC10A3, SLC19A3, SLC1A7, SPINT1, STARD3NL, TAS1R1, TCFL5, TENM4, TFAP2C, TIPE3, TMEM106C, TMEM237, TNFRSF10A, TOMM34, TOR4A, VILL, XPNPEP3
